Paper: PMC5260015
Source: Rummagene, which extracts columns of genes from supplementary tables. Genes are given as human symbols even where the study used another organism, and not in the table's order.

Column: 12864_2016_Article_3323.nxml--Unnamed_2
Caption: rich. The training and the testing sample set DNA sequences have been documented (Table **1**)  DNA Sequences used for training and testing of micro neural network ModelGCCTCCACTCACCCATATAGAAGTAGCCAA
Genes (6): TBX1, GLYAT, PCYT1A, GGCT, TSHZ1, TAT

Column: 12864_2016_Article_3323.nxml--Unnamed_4
Caption: rich. The training and the testing sample set DNA sequences have been documented (Table **1**)  DNA Sequences used for training and testing of micro neural network ModelGCCTCCACTCACCCATATAGAAGTAGCCAA
Genes (6): CGA, DOCK11, TAT, AGA, GCA, ATM

Column: 12864_2016_Article_3323.nxml--Unnamed_5
Caption: rich. The training and the testing sample set DNA sequences have been documented (Table **1**)  DNA Sequences used for training and testing of micro neural network ModelGCCTCCACTCACCCATATAGAAGTAGCCAA
Genes (5): PCYT1A, AGA, ATM, SFXN1, GCG

Column: 12864_2016_Article_3323.nxml--Unnamed_7
Caption: rich. The training and the testing sample set DNA sequences have been documented (Table **1**)  DNA Sequences used for training and testing of micro neural network ModelGCCTCCACTCACCCATATAGAAGTAGCCAA
Genes (7): TAT, GUCY2C, AGA, TSHZ1, FBN2, SFXN1, AGT
